Gene lists read by software from the paper's tables and supplementary files (Rummagene). Names were converted to human gene symbols, whatever the organism studied; row order is not kept.

Genes (7): RABL6, DYNC1H1, CLTC, ATP2A2, IPO5, NUMA1, ZW10
Column: mjae008_supplemental_file.pdf-1-Unnamed_2

Paper: PMC11328731
